Source: Rummagene, which extracts columns of genes from supplementary tables. Genes are given as human symbols even where the study used another organism, and not in the table's order.

Genes (5): BTG1, DUSP10, FKBP5, GAPDH, RCAN1
Column: v1.xml-Table_1-GENE

Genes (10): C1QBP, DUSP7, ETS2, LRP8, MAPK9, MXI1, NME1, PPP3CB, PRKCH, RASGRP1
Column: v1.xml-Table_2-Gene_Symbol

Genes (13): AKAP13, BIRC3, CABIN1, CILK1, CREG1, DUSP10, FKBP5, PTK2B, RCAN1, TOB1, TSC22D3, TXNIP, VCL
Column: v1.xml-Table_3-Gene_Symbol

Genes (22): APOE, BCL2L11, BYSL, CCDC86, CD53, CD69, CELSR3, FAM216A, GSDME, MAP1A, NKX2-5, NOP16, PRMT3, PTK2B, RHOBTB3, SLA, SRGN, TGFBR2, TMT1A, TSR1, TUBA4A, WFS1
Column: v1.xml-Table_4-C1-6_and_C7-14

Genes (5): ADAM17, ASCL1, JAG1, NFKBIA, SBNO1
Column: v1.xml-Table_5-GENE

Paper: PMC6075652
